Paper: PMC12523802
Gene lists read by software from the paper's tables and supplementary files (Rummagene). Names were converted to human gene symbols, whatever the organism studied; row order is not kept.

Column: mmc1.xlsx-TCGA_consensus_best_prognosis-Gene
Genes (1374): AADACL3, AARD, ABCA12, ABCA13, ABCA4, ABCB1, ABCB5, ABCB6, ABCC2, ABHD14B, ABTB2, ABTB3, ACADM, ACAN, ACCS, ACLY, ACRV1, ACSL4, ACTL9, ACTN2, ADAM2, ADAMTS15, ADAMTS18, ADAMTS19, ADAMTS2, ADAMTS20, ADAMTS3, ADAMTSL1, ADAMTSL3, ADAMTSL4, ADARB1, ADCY1, ADCY3, ADCY5, ADGRD1, ADGRE2, ADGRF4, ADGRG3, ADGRL1, ADGRV1, ADH6, ADNP, ADRA1A, ADRA2B, ADRM1, AGL, AIFM1, AKAP13, AKAP19, AKAP6, AKAP8, ALDH16A1, ALDH3A2, ALG12, ALK, ALPK2, ALPK3, ALS2CL, AMBP, AMER2, AMPD3, AMZ2, ANGPT1, ANGPTL7, ANK1, ANKAR, ANKH, ANKK1, ANKRD2, ANKRD28, ANKRD30B, ANKRD53, ANKS1B, ANO6, ANXA2R, ANXA7, AP1AR, AP4B1, APBB1, APLP2, APOBEC3B, APRT, AQP10, AQR, ARF1, ARF4, ARFIP1, ARG1, ARGLU1, ARHGAP12, ARHGAP21, ARHGAP36, ARHGAP4, ARHGAP44, ARHGAP5, ARHGEF12, ARHGEF15, ARID1A, ARID4B, ARMC3, ARMCX1, ARRDC1, ASB15, ASIC1, ASIC3, ASPM, ASS1, ASTN1, ASTN2, ATF7IP2, ATG16L2, ATG2A, ATP2B2, ATP2B3, ATP6V0A4, ATP7B, ATP8B4, ATRNL1, ATXN2L, ATXN7L2, AZGP1, B3GAT1, B4GALNT2, BACH1, BACH2, BAHCC1, BAMBI, BARD1, BCAN, BCL11B, BCOR, BEND2, BICRAL, BIK, BLVRA, BMP1, BMP7, BNC1, BPIFB2, BRD2, BRINP2, BRSK1, BRWD1, BRWD3, BSND, BTBD3, BTG2, BTRC, BYSL, C10orf71, C11orf87, C1QB, C2CD5, C4orf17, CABP1, CACNA1A, CACNA1B, CACNA1C, CACNA1D, CACNA1G, CACNA1H, CALB2, CAMKK2, CAND1, CAND2, CARD11, CARD19, CASS4, CATSPERD, CATSPERE, CBFA2T2, CBLL1, CC2D2A, CCDC120, CCDC178, CCDC180, CCDC38, CCDC63, CCDC69, CCDC92, CCIN, CCL8, CCN4, CCNF, CCNL1, CCNO, CCNP, CD33, CDC42BPA, CDH11, CDH2, CDH4, CDH8, CDHR1, CDIN1, CDK14, CDK20, CDKN2A, CEACAM3, CECR2, CELF3, CELSR3, CENPC, CEP126, CEP135, CEP350, CEP63, CEP97, CFAP45, CFAP58, CFH, CGRRF1, CHD3, CHEK2, CHML, CHMP2B, CHMP4C, CHRNA7, CHRNB4, CHST8, CIC, CIRBP, CKAP2L, CLASRP, CLCA1, CLEC4G, CLIP1, CLMB, CLSTN2, CLTCL1, CMSS1, CMYA5, CNTN3, CNTNAP1, COL11A1, COL14A1, COL1A2, COL22A1, COL23A1, COL24A1, COL3A1, COL4A1, COL5A1, COL5A2, COL6A2, COQ8A, CORO1B, CPAP, CPB1, CPEB1, CPNE8, CPVL, CPXM2, CR1, CR1L, CR2, CREB3, CREBBP, CREBZF, CRISPLD1, CRKL, CRTAC1, CRYBB1, CRYZL1, CSF3R, CSMD2, CSMD3, CSNK1G2, CSTF2, CSTF2T, CT83, CTCF, CTNNB1, CTNND1, CTNND2, CTSC, CTSF, CUBN, CUL3, CUX2, CWH43, CXCL14, CXCR1, CYP11B1, CYP21A2, CYP27A1, CYP2B6, CYP2R1, CYP3A43, CYP3A5, CYP4F22, CYP4F3, CYP7A1, CYP8B1, DAB2, DAOA, DCAF12L2, DCAF8L2, DCHS2, DCLK2, DCLK3, DCST1, DCST2, DCTN6, DDC, DDHD1, DDHD2, DDIAS, DDX47, DDX60L, DEDD, DEF8, DEK, DGKI, DGKQ, DHDH, DHRS3, DHRS4, DHX36, DHX38, DHX8, DIAPH2, DICER1, DIDO1, DIO3, DIP2A, DIRAS2, DISP1, DISP3, DKK2, DLD, DLG3, DLG4, DLGAP1, DLGAP2, DMBT1, DMD, DMP1, DMRTA2, DMXL1, DNAAF3, DNAH10, DNAH2, DNAH3, DNAH7, DNAH9, DNAI2, DNAI4, DNAJC13, DNASE1, DND1, DNER, DNMT3A, DOCK2, DOCK3, DOCK4, DOCK5, DOT1L, DPP10, DPP6, DPYD, DSCAM, DSCAML1, DUOXA2, DYNC2H1, ECD, ECT2, EEF2, EGFLAM, EIF4A1, ELK1, ELOA2, ELOVL4, EML5, EMP3, ENAM, ENPP2, ENPP6, ENTHD1, ENTPD2, ENTPD4, EP300, EPHA4, EPHA7, EPHA8, EPHB2, EPHB4, EPOR, ERBIN, ERCC2, ERCC4, ERCC6L2, ESAM, EVL, EVPL, EXOC3L1, EXOC7, EXTL3, EYS, F12, F5, FAAH, FAM135A, FAM135B, FAM13C, FAM3A, FAM3C, FAM47A, FAM47C, FAM9B, FANCA, FANCD2, FAR1, FARSA, FASTKD1, FASTKD5, FAT1, FAT2, FAT3, FBN2, FBN3, FBXO45, FBXO7, FBXW7, FCER1G, FERMT2, FGD4, FGF13, FH, FIP1L1, FLNA, FLRT2, FN1, FNDC11, FOLH1, FOXG1, FOXR2, FPR2, FREM2, FRMPD2, FSCN1, FSTL5, FUBP1, FUS, FYCO1, FZD10, GAA, GABRG3, GABRR3, GALNT18, GALNT8, GARIN3, GAS7, GATAD2B, GBA1, GBA3, GBF1, GCC2, GCNT1, GDF3, GDPD4, GFAP, GIMAP1, GK2, GLB1L, GLB1L2, GLCE, GLI3, GLMN, GMDS, GNA15, GNB1L, GNB2, GOLGA1, GORASP2, GOT1, GP2, GPC4, GPI, GPR142, GPR156, GPR183, GPR26, GPR39, GPR4, GPRC5B, GPSM1, GREB1, GRHPR, GRID1, GRIK2, GRIN2A, GRK7, GRM1, GRM6, GRM8, GSDMD, GSG1, GTF2E1, GUCD1, H2AC6, H2AP, H3-4, HACD3, HACE1, HAPLN1, HAUS5, HAUS8, HCN4, HDAC4, HDAC9, HDGFL2, HDLBP, HDX, HEATR4, HECTD4, HECW2, HELQ, HERC5, HEXB, HIF3A, HIPK3, HIVEP3, HK3, HMCN1, HMG20B, HMMR, HNRNPA1, HOXA4, HOXA5, HOXD9, HRH2, HSD17B13, HSF5, HSPA6, IFITM3, IFNGR1, IFT46, IGSF22, IKBKB, IKZF2, IL18RAP, IL22RA1, IL23R, IL2RA, IL4I1, IL4R, INA, INHBB, INPP5B, INPP5F, INPP5J, INSR, INSRR, INTS1, INTS13, INTS14, INTS9, IQCF2, IQCH, IQGAP3, IRAG2, IRAK3, IRF4, IRS2, ISLR2, ITFG2, ITGA1, ITGA6, ITGA7, ITGAL, ITGB1BP1, ITGB8, ITK, ITPR1, ITSN2, JAK2, JAK3, JAKMIP1, JAKMIP2, JCAD, JOSD1, KANSL2, KCNA3, KCNA4, KCNA5, KCNC1, KCND1, KCNJ15, KCNQ3, KCNQ5, KCNT2, KDM3A, KDM5B, KDM6A, KHDRBS3, KHK, KIAA0825, KIAA1210, KIAA1755, KICS2, KIDINS220, KIF1A, KIF1B, KIF20A, KIF21B, KIF24, KIF26A, KIR3DL2, KIR3DL3, KL, KLF8, KLHL4, KLK15, KLK2, KMT2C, KNSTRN, KRAS, KRIT1, KRT75, KRT76, KRTAP10-2, KRTAP11-1, KRTAP24-1, KRTAP4-11, KSR2, L3MBTL2, LACTB2, LAMA3, LAMA4, LAMB2, LARGE2, LARP4, LATS2, LCMT2, LDB2, LEPR, LGALS13, LHX3, LILRA2, LILRB1, LIMCH1, LLGL2, LMAN1L, LMNA, LMTK3, LMX1A, LMX1B, LPA, LPCAT3, LRIG3, LRP1B, LRP6, LRRC10, LRRC17, LRRC55, LRRC8A, LRRFIP2, LSM14B, LTBP2, LY86, LYZL4, LZTS1, M1AP, MACF1, MAGEB6, MAGEC1, MAGEE2, MAGEL2, MAGI2, MALL, MAN2B1, MAP1A, MAP1B, MAP2K6, MAP3K21, MAP3K6, MAP4K1, MAP4K5, MAPK15, MAPT, MARK1, MARK2, MAST2, MAST4, MATN1, MBTPS1, MCF2, MCF2L, MCMBP, MCOLN2, MDM2, ME3, MECOM, MECP2, MED1, MED14, MEF2D, MEFV, MEGF10, MEOX1, METAP1, METTL14, METTL17, MEX3B, MGAT3, MGAT5, MIA3, MICU3, MISP, MIX23, MKRN3, MLLT10, MLLT6, MMP11, MMP3, MMRN1, MND1, MOB1A, MOCS1, MOGS, MON2, MORC1, MOSPD3, MOV10, MPHOSPH8, MRC1, MRGPRX2, MROH2B, MROH7, MRPL34, MRPS2, MST1R, MTERF3, MTUS2, MUC16, MUC17, MUC2, MUC21, MUS81, MXRA7, MYBPC2, MYF6, MYH11, MYH15, MYH2, MYH4, MYLK, MYLK3, MYO15A, MYO16, MYO18A, MYO18B, MYO1F, MYO3A, MYO5C, MYO9A, MYOM2, MYT1L, NAA11, NADSYN1, NAIP, NANOS2, NAPRT, NAV3, NBEAL2, NBPF10, NBPF11, NBPF15, NCAM1, NCAPD3, NCAPH, NCF4, NCKAP5, NCKAP5L, NEB, NEBL, NEK1, NEK10, NELL2, NEU4, NF1, NFRKB, NGLY1, NHSL2, NIBAN2, NIBAN3, NIPA1, NIPA2, NISCH, NKAPL, NKPD1, NKX2-5, NLGN4Y, NLRP2, NLRP7, NLRP9, NOD2, NOL4, NOP2, NOS3, NOTCH1, NOTCH3, NPAS3, NPC1, NPEPPS, NPY1R, NR0B1, NR2F1, NR6A1, NRP1, NRXN1, NRXN2, NSUN3, NT5C3B, NTF3, NTNG1, NTS, NUAK1, NUDT9, NUF2, NUGGC, NUP50, NWD1, NXPE4, NYNRIN, OCA2, ODC1, OGDH, OGDHL, ONECUT2, OPCML, OR10H4, OR10J1, OR11L1, OR2K2, OR2M4, OR2Y1, OR4K17, OR51A2, OR51I1, OR56A3, OR5D13, OR5M8, OR5T3, OR7G1, OR9A4, OSBPL11, OSBPL1A, OSBPL6, OSBPL8, OSMR, OTOGL, OXTR, P2RX1, P4HA1, PACRG, PADI3, PAG1, PALMD, PAMR1, PAPLN, PAPPA2, PARP6, PASD1, PASK, PATJ, PATL1, PAWR, PBRM1, PCARE, PCBP3, PCDH11X, PCDH11Y, PCDH15, PCDH17, PCDH8, PCDHA1, PCDHA4, PCDHB10, PCDHB11, PCDHB13, PCDHB7, PCDHB8, PCDHGA10, PCDHGA6, PCDHGB6, PCDHGB7, PCNA, PCOLCE, PCSK1, PCSK7, PDCD1, PDCD11, PDCD1LG2, PDCD2L, PDCD4, PDE10A, PDE2A, PDGFRB, PDHA2, PDILT, PDZRN3, PES1, PEX16, PGAP3, PGBD5, PGC, PGLYRP3, PHB1, PHEX, PHF1, PHF3, PHIP, PHLPP1, PIGO, PIK3CA, PIK3CG, PIK3R5, PITPNM2, PKD1L1, PKD2, PKNOX2, PLAAT5, PLCXD1, PLD5, PLEC, PLEKHA3, PLEKHA8, PLEKHG2, PLEKHH1, PLEKHH2, PLEKHH3, PLIN4, PLK2, PLK4, PLXNB1, PLXNB2, PLXND1, PM20D1, POFUT1, POLR2A, POM121L12, POP1, POU6F2, PPFIA4, PPIA, PPIP5K1, PPM1F, PPM1G, PPP1R16B, PPP1R3C, PPP1R9A, PPP2R1B, PPWD1, PRADC1, PREX1, PREX2, PRIM1, PRKCD, PRL, PRM1, PRODH2, PROKR1, PRPF38A, PRPS1, PRRC2A, PRSS35, PRSS55, PRTN3, PRUNE2, PRX, PSD, PSG6, PSME4, PTDSS2, PTPRB, PTPRE, PTPRF, PTPRG, PTPRN2, PTPRS, PURB, PXDN, PZP, QRFPR, RAB11FIP1, RAB40B, RABGAP1, RAD1, RAD21, RAP1B, RASA3, RASAL3, RASGRF1, RASSF2, RBBP8, RBFOX1, RBM17, RBMS1, RCAN3, RDX, REDIC1, RELCH, RERE, REV1, RFC4, RGMA, RGPD3, RGS12, RHOXF1, RIMBP2, RIMS2, RIN2, RINT1, RND3, RNF128, RNF17, RNF180, RNF207, RNF213, RNF38, RNF41, RNF43, RNPEP, ROBO3, RP1, RP1L1, RPAP1, RPL14, RPL23A, RPL34, RPS6KA2, RPS6KA6, RPSA, RREB1, RRP1B, RRS1, RSBN1, RSRC2, RTL4, RTN3, RTN4, RUBCNL, RUNX1T1, RYBP, RYR1, RYR3, S100A10, S100A3, SACS, SAMD9L, SAP30L, SATB2, SBF2, SBK2, SCAF11, SCARF1, SCN3B, SCN5A, SCN9A, SDK1, SEC16A, SEC31A, SELL, SEMA4A, SEPTIN1, SERPINA6, SERPINB5, SETBP1, SETDB1, SEZ6L2, SFMBT2, SGCD, SGSM3, SH2D3C, SH3GL1, SHROOM4, SIAH2, SIAH3, SIDT2, SIGLEC1, SIPA1L3, SKAP2, SKOR1, SLAIN1, SLAIN2, SLC10A6, SLC12A3, SLC12A6, SLC18A2, SLC18A3, SLC19A1, SLC19A3, SLC24A2, SLC25A13, SLC25A36, SLC25A37, SLC25A6, SLC2A9, SLC30A1, SLC32A1, SLC35B2, SLC36A2, SLC44A4, SLC4A3, SLC5A1, SLC5A11, SLC6A17, SLC6A20, SLC9A5, SLCO1B3, SLCO1C1, SLF2, SLFN13, SLFNL1, SLIT2, SMAD4, SMARCE1, SMC2, SMIM21, SNTG2, SNX27, SON, SORCS2, SORCS3, SOX11, SOX14, SP140L, SPAG16, SPARC, SPARCL1, SPART, SPATA18, SPATA20, SPATA2L, SPATA31A1, SPATA31D1, SPATC1L, SPDYE1, SPHK2, SPHKAP, SPOCD1, SPP2, SPTAN1, SPTBN4, SPTBN5, SPTLC1, SQSTM1, SRC, SRCAP, SRCIN1, SRFBP1, SSBP4, SSX2IP, ST3GAL2, ST6GAL1, ST8SIA2, STAB1, STAC, STEAP3, STIP1, STK32A, STOX2, STRIP2, STX3, STXBP5L, SUGT1, SUSD4, SYBU, SYNDIG1, SYNE1, SYNJ2, SYT5, TACC2, TAF5, TANC1, TAP1, TAS2R4, TASP1, TBC1D1, TBC1D10A, TBC1D9, TBCCD1, TBL3, TBX5, TCERG1, TCF4, TCP1, TCP11L1, TEK, TEKT4, TENM2, TEX10, TEX13A, TFDP1, TG, TGFBR2, TGM5, THBS4, THOC5, THSD4, TIAM2, TIMM10B, TIPE1, TIPE2, TJP1, TJP3, TLL2, TLN2, TLR3, TLR5, TLR6, TMED3, TMEM117, TMEM131L, TMEM132D, TMEM176A, TMEM200A, TMEM26, TMEM52, TMEM53, TMIGD3, TMPRSS3, TMPRSS6, TNFRSF14, TNFRSF1B, TNFSF9, TNN, TNPO1, TNR, TNRC18, TNRC6B, TONSL, TOP3B, TOX2, TOX4, TP53, TPPP3, TRADD, TRANK1, TRAPPC9, TRIB2, TRIM17, TRIM36, TRIM42, TRIM49C, TRIM67, TRIM73, TRIOBP, TRMT2A, TRPC7, TRPM1, TRPM2, TRPM4, TRPM6, TRPM8, TRPV4, TSEN34, TSHZ2, TSHZ3, TSSK1B, TTI1, TTLL5, TTN, TUB, TUBA1B, TUFT1, TULP3, TUT4, TXK, TXNRD3, TYRP1, UBQLN4, UBR2, UCP3, UGDH, UGGT1, UGGT2, ULK1, UMOD, UMODL1, UNC13C, URI1, UROC1, USH2A, USP10, USP17L2, USP3, USP31, USP35, UTRN, UVRAG, UXS1, VAX2, VCAN, VGLL1, VPS13B, VPS18, VPS25, VPS29, VRK1, VSIG1, VWA3B, VWC2, VWF, WDR17, WDR25, WDR89, WDR90, WEE2, WIPI1, WIPI2, WNT3A, WNT7B, WRN, WTAP, XKR4, XRN1, YLPM1, YY1AP1, ZBTB17, ZC3H12A, ZC3H15, ZC3H18, ZC3H7B, ZDHHC4, ZDHHC5, ZEB1, ZER1, ZFAND2A, ZFHX4, ZFP42, ZFPM2, ZFYVE16, ZFYVE26, ZKSCAN2, ZMAT4, ZMIZ2, ZNF148, ZNF174, ZNF184, ZNF208, ZNF234, ZNF264, ZNF28, ZNF3, ZNF317, ZNF331, ZNF407, ZNF423, ZNF441, ZNF471, ZNF513, ZNF525, ZNF532, ZNF536, ZNF600, ZNF605, ZNF608, ZNF667, ZNF675, ZNF681, ZNF700, ZNF716, ZNF784, ZNF787, ZNF804A, ZNF835, ZNF98, ZNF99, ZSCAN1, ZSCAN2, ZXDB

Column: mmc2.xlsx-TCGA_consensus_best_prognosis-Gene
Genes (11): ALK, ARID1A, CDKN2A, CTNNB1, ERCC4, JAK2, KRAS, NOTCH1, PIK3CA, RNF43, TP53

Column: mmc2.xlsx-ICGC_best_prognosis-Gene
Genes (32): AKT3, ALK, BCR, BRAF, CDKN2A, CRLF2, CTNNB1, EGFR, ERBB4, ESR1, FGFR2, JAK2, KMT2A, KRAS, LRP1B, MET, NOTCH1, NOTCH2, NRG1, NTRK1, NTRK3, PBRM1, PDGFB, PDGFRA, PML, PTEN, RAF1, RET, RNF43, ROS1, STK11, TP53

Column: mmc2.xlsx-Best_prognosis_combined-Gene; mmc2.xlsx-Best_prognosis_combined-Gene_1
Genes (35): AKT3, ALK, ARID1A, BCR, BRAF, CDKN2A, CRLF2, CTNNB1, EGFR, ERBB4, ERCC4, ESR1, FGFR2, JAK2, KMT2A, KRAS, LRP1B, MET, NOTCH1, NOTCH2, NRG1, NTRK1, NTRK3, PBRM1, PDGFB, PDGFRA, PIK3CA, PML, PTEN, RAF1, RET, RNF43, ROS1, STK11, TP53

Column: mmc2.xlsx-TCGA_consensus_worst_prognosis-Gene
Genes (7): BRD4, CDKN2A, ERBB4, KRAS, NTRK3, SF3B1, TP53

Column: mmc2.xlsx-ICGC_worst_prognosis-Gene
Genes (26): ABL1, AKT3, ALK, ATM, BCR, BRAF, CDKN2A, EGFR, ERBB4, ESR1, FGFR2, JAK2, KMT2A, KRAS, MET, NOTCH1, NOTCH2, NRG1, NTRK1, NTRK3, PDGFRA, PML, RAF1, RET, ROS1, TP53

Column: mmc2.xlsx-Worst_prognosis_combined-Gene; mmc2.xlsx-Worst_prognosis_combined-Gene_1
Genes (28): ABL1, AKT3, ALK, ATM, BCR, BRAF, BRD4, CDKN2A, EGFR, ERBB4, ESR1, FGFR2, JAK2, KMT2A, KRAS, MET, NOTCH1, NOTCH2, NRG1, NTRK1, NTRK3, PDGFRA, PML, RAF1, RET, ROS1, SF3B1, TP53
